Paper: PMC5716552
Source: Rummagene, which extracts columns of genes from supplementary tables. Genes are given as human symbols even where the study used another organism, and not in the table's order.

Column: pone.0188621.s001.docx-2-Gene
Caption: which point they were transitioned to a lactation diet (Tables A and B in **S1 File**)  Supplementary Tables A, B, C, and D.(DOCX)  Click here for additional data file
Genes (17): PTGS2 CYP2J2 EIF3K IL6 CCL22 CD68 ALOX15 RPS9 ALOX5 B2M IL10 SPP1 TNF EPHX2 CD44 ARG1 CCL2
